Paper: PMC8662637
Source: Rummagene, which extracts columns of genes from supplementary tables. Genes are given as human symbols even where the study used another organism, and not in the table's order.

Column: msab267.nxml--Gene_Name; msab267.nxml--Gene
Caption: (nucleotide and protein) of all METTLs from each of the nine preselected metazoan taxa (**table 3**)  Selection Results, Variance Estimations,a and Best-Fit ML Models for All METTLs and Each Individual METTL GeneAllMETTL1METTL2METTL3METTL4METTL5METTL6METTL7AMETTL7BMETTL8METTL9METTL10METTL11AMETTL11BMETTL12METTL13METTL14METTL15METTL16METTL17METTL18METTL19METTL20METTL21AMETTL21BMETTL21CMETTL21DMETTL21EMETTL22METTL23METTL25METTL25BMETTL26METTL27
Genes (31): CSKMT, METTL3, METTL17, METTL27, METTL8, METTL16, METTL6, VCPKMT, EEF1AKMT2, METTL22, METTL4, METTL14, METTL15, METTL21A, EEF1AKMT3, TMT1A, NTMT2, METTL5, METTL21C, METTL13, METTL23, METTL1, METTL18, NTMT1, METTL26, METTL9, TRMT44, ETFBKMT, METTL25B, TMT1B, METTL25

Column: msab267.nxml--CD
Genes (10): METTL3, METTL9, ETFBKMT, METTL15, EEF1AKMT2, METTL26, METTL1, METTL4, NTMT1, METTL25B
